Paper: PMC10993403
Source: Rummagene, which extracts columns of genes from supplementary tables. Genes are given as human symbols even where the study used another organism, and not in the table's order.

Column: ao4c00373_si_001.pdf-1-target_point
Genes (24): AKT1 BAX CASP3 CCL2 CCL4 CCL5 CDKN1A CFLAR CXCL8 CYP1A1 HMOX1 IL1B IL6 IL6R MAPK1 MAPK3 MCL1 NFE2L2 NFKBIA PARP1 PTGS2 RELA SP1 TNF

Column: ao4c00373_si_001.pdf-1-target_point_1
Genes (20): ABCB1 CASP3 CASP8 CCL2 CCNB1 CCND1 CDK1 CXCL8 HIF1A HMOX1 IL1B IL6 INS KCNH2 NFKBIA NOS3 RORC STAT3 TNF XK

Column: ao4c00373_si_001.pdf-3-gene
Genes (16): C16orf89 CLIC3 DIO1 DUOX2 ECRG4 FOXE1 IYD KCNJ16 MPPED2 SLC26A4 SLC26A7 TFF3 TG TPO TSHR WDR72

Column: ao4c00373_si_001.pdf-3-gene_1
Genes (14): ACSS3 CD9 NALF2 PER2 PGM5 PKNOX2 PTGDR RALGPS1 RCAN3 RIPK4 SENP8 SYTL3 TMEM245 TMEM47

Column: ao4c00373_si_001.pdf-3-gene_3
Genes (16): CCL4 CD93 CTSS DSC3 ENO1 FST KIF18A KNTC1 LILRB2 MPEG1 SAMD9 SCG2 SIGLEC1 STRIP2 TMEM51 TRIB3

Column: ao4c00373_si_001.pdf-4-PKHD1L_1
Genes (20): AIF1L BEX1 BEX2 CD24 CDH1 ENPP5 EPCAM FCGBP HSD17B6 ID4 IPCEF1 LMO3 NEBL NTRK2 PCP4 PDE8B SALL1 SMAD9 SORBS2 ZBED2

Column: ao4c00373_si_001.pdf-4-SYNE1
Genes (19): BMP8A BORCS7 CDO1 DAPK2 ECI1 FXYD6 HSPB8 MFSD6 MPP7 MT1F MYOC NUDT7 PCDH8 RAB17 SPRING1 ST3GAL5 SYNDIG1 TPMT ZBTB20

Column: ao4c00373_si_001.pdf-4-ADAMD_EC1
Genes (20): AXL C9orf40 CDC25C CDK6 CDT1 CHSY3 CTSC DPP4 FKBP14 MLKL OSCAR PHF19 POLQ RAB32 RMI2 S100A2 SIRPA SIX2 SRGN XDH

Column: ao4c00373_si_001.pdf-5-EPB41L4_B
Genes (16): AQP4 ATP8A1 CRABP1 DEPTOR FREM2 HGD LIPG LRP1B LRP2 MAL2 MAOA MUC15 NPNT PRDM16 PWWP3B SORD

Column: ao4c00373_si_001.pdf-5-CLN5
Genes (20): ALDH6A1 APOD AS3MT ATP2C2 B9D1 BMPR1A CSRNP3 EFEMP1 FAM174B GSTT1 IFTAP KPNA5 LRRC75B LTBP4 RNF150 SCARA5 SLC12A8 SLC5A3 THNSL1 TXNL1

Column: ao4c00373_si_001.pdf-5-SEMA3A
Genes (15): BID C5orf46 CMTM3 CXCL6 ENPP2 FAM20A FYB1 GPR68 IRAK1 MMP16 NPL PLIN2 PSMB9 RCN3 VEPH1

Column: ao4c00373_si_001.pdf-6-HOPX
Genes (15): BEX5 CLU FOLR1 GPM6A GPX3 HLF IGFBPL1 KLHL14 MGAT4C OCLN OTOS PRR15L SLC4A4 SLC6A13 WSCD2

Column: ao4c00373_si_001.pdf-6-CCDC113
Genes (20): CAT CYB5D1 DUSP14 FANK1 LINGO2 MGP PAK3 PALS1 PCBD2 PTPRM RBP7 RCOR3 RPH3AL SLC16A4 SORL1 TMEM144 TMEM150C TPD52L1 TRIM61 ZNF132

Column: ao4c00373_si_001.pdf-6-IL13RA2
Genes (20): AUNIP BASP1 CA2 COL4A1 CYTIP EXO1 GPNMB HCLS1 MX2 PIEZO2 PPP1R18 RGS1 RSAD2 SLC2A1 SLC31A2 SLC36A1 STK17A TANC2 TRIM14 UBE2S

Column: ao4c00373_si_001.pdf-7-DIO2
Genes (18): ABAT ABCA8 ADIRF BCL2 CDON COL23A1 FGFR2 HHEX NR3C2 PDE1A PEG3 PLPP3 PRTG SHANK2 SMOC2 SPX STXBP6 TDRD9

Column: ao4c00373_si_001.pdf-7-PRUNE
Genes (18): ALDH2 BBS12 CCDC28A CEP70 CYP4X1 DBP DHRS12 ECHDC3 EPHB6 GPER1 INMT KCNQ5 KRT8 SMIM19 SPATA6 TMEM170B TTC22 ZNF10

Column: ao4c00373_si_001.pdf-7-FAM64A
Genes (20): ADGRE1 CDCA8 CENPM CH25H COMP DNER DUSP4 FXYD5 GPR161 IRAK2 KYNU MCAM MEGF10 MMP3 OLR1 OXTR RNASE1 SOX11 STMN1 VCAM1

Column: ao4c00373_si_001.pdf-8-KIT
Genes (16): AFAP1L2 BBOX1 CXADR DGKI DNALI1 DUOX1 EDN3 FNDC1 KCNAB1 LPCAT2 LRRN3 PEBP4 PLA2R1 RAB25 SCUBE3 USP54

Column: ao4c00373_si_001.pdf-8-CLDN7
Genes (20): ARRDC4 CAPS2 CCDC80 DPY19L2 GALNT3 GRHL2 KLHDC8B KSR2 MACROD2 MMP15 NDRG2 PKIA PLSCR4 PRXL2A SACK1H SLC47A1 TLCD4 VLDLR ZFP36L2 ZSCAN31

Column: ao4c00373_si_001.pdf-8-DNAJC12
Genes (18): BEND6 BGN C1orf162 FSCN1 GALNT6 GPC6 HOXD10 ITGB5 LCP1 NAV3 PARPBP PTPN22 SLA STAB1 SYTL2 UGCG XAF1 ZNF367

Column: ao4c00373_si_001.pdf-9-ACADL
Genes (18): ATP13A4 CAVIN2 CCDC146 CDH16 CDS1 COL4A3 CWH43 DPP6 ESRRG FOSB HOOK1 NAP1L2 NKX2-1 RASSF6 RGN SLC1A1 TSTD1 ZNF750

Column: ao4c00373_si_001.pdf-9-UGT8
Genes (19): CAAP1 CTTNBP2 DNAI4 F11R GRB14 IFT74 IGIP IRF6 JMY KHDRBS2 NME7 NMNAT3 PITPNM3 PLAAT1 SLC16A2 SUCNR1 SYNE4 TAPT1 TMEM220

Column: ao4c00373_si_001.pdf-9-RAB3B
Genes (18): CD163L1 CD84 CENPH EPSTI1 HEY1 IFI16 IFI44 IGFBP3 KCNN4 MCM6 NEIL3 NFE2L3 P3H1 PDPN PNP PROCR QPCT QPRT

Column: ao4c00373_si_001.pdf-10-FRAS1
Genes (24): ANXA3 ASS1 BSPRY CAPSL CHMP4C CLDN3 EPHX2 ESRP1 GPRC5A HHATL ID1 ISM1 KRT7 MMRN1 NME5 PPL RSPH1 SLC16A9 SPINT2 SULT1C2 TENT5C TMC4 UST ZMAT4

Column: ao4c00373_si_001.pdf-10-KGFLP2
Genes (20): BHMT2 CCDC186 CCDC8 CYP39A1 DZANK1 ELMO3 EMCN ESYT3 IKZF2 JADE1 OLFML2A OMD PID1 SFRP1 SPMIP8 TCEAL7 ZDHHC23 ZFPM2 ZMYND11 ZNF518B

Column: ao4c00373_si_001.pdf-10-LYAR
Genes (15): GCH1 GLRX2 IDH2 MGLL NTAN1 OPTN PAQR4 PFN1 PLIN3 POPDC1 PTHLH SNX20 STK26 THY1 TTYH3

Column: ao4c00373_si_001.pdf-10-MYO1B
Genes (25): ADA CA12 CCBE1 CD53 CTSK ENC1 F2R FABP5 GPR65 HOXB6 HPGDS IFIT3 IGF2BP2 IL2RA LAPTM5 MAP1B NAMPT RNASE2 SLC7A7 SLC8A1 SRD5A1 STEAP3 TGFB1 WNT5B ZWILCH

Column: ao4c00373_si_001.pdf-11-TFCP2L1
Genes (17): ABLIM1 BEX4 CA4 CCL21 COL4A4 CRYAB DRC11 ELOVL7 FBXL16 GPR83 NANOS1 PARM1 PAX8 RNF128 RNF180 SAMD12 SERTM1

Column: ao4c00373_si_001.pdf-11-CDC14B
Genes (21): ADD3 ANKRD46 ANOS1 ARHGEF26 ARK2C ATF7IP2 CFAP68 CLCN4 DMXL1 DUSP1 EFNA1 FAM8A1 HOMER2 LZTFL1 NR4A1 RIOX2 RORA TACC2 ZC3H12C ZNF114 ZNF506

Column: ao4c00373_si_001.pdf-11-DAB2
Genes (21): ADAP2 ATAD2 BNC1 C3orf80 CENPI FANCD2 GDF15 HMOX1 KMO LDLR MMP10 MMP11 MRC2 NEK6 PHLDA2 POGLUT2 PTPRC RNF144A TCF19 TGFB3 TUBB6

Column: ao4c00373_si_001.pdf-12-ZBTB16
Genes (22): ABTB3 ANK3 AP1S3 BEND7 CADM1 DAPL1 DLG2 DNAI7 FZD5 ITGA9 KCNJ13 LIMCH1 LRRC2 MAP7 MYO5C PRKCQ PRKX STXBP5L TRIM2 TSPAN1 TSPAN7 ZMAT1

Column: ao4c00373_si_001.pdf-12-ALDH9A1
Genes (22): ARHGEF5 BKGD CFAP53 CLDN23 CYB5D2 EBAG9 ERLIN2 FBXL3 FMO2 GRAMD1C NDN NECTIN3 NEDD9 PDIK1L PTPN13 REEP5 SASH1 SLC7A2 WWOX ZC3H6 ZNF14 ZNF253

Column: ao4c00373_si_001.pdf-12-NPC1
Genes (19): BMPR1B C2 CHI3L1 CLGN CLIC4 CSF2RB CSPG4 DONSON FOXL1 GFPT2 IL1R2 ISG15 ITGA5 LAMA4 LYZ MARCO MMP14 NRIP3 PDGFA

Column: ao4c00373_si_001.pdf-13-C7
Genes (20): ADGRD1 ADH1B C16orf46 CITED2 CLCNKB CNTN3 COBL DSP ERBB4 FHDC1 FOS KCNJ15 OGDHL PARD6B PLCH1 PNMA8A RBM47 RPS6KA6 RYR2 TRIM58

Column: ao4c00373_si_001.pdf-13-MBIP
Genes (20): AFF1 ATL2 BCAM C11orf71 CCDC121 CFAP43 CTSO ETFRF1 FHIT GRAMD2A KLHL8 MSI2 NR4A3 PAK6 PTPN4 RGS5 SCAPER SP4 SYT17 TMEM80

Column: ao4c00373_si_001.pdf-13-LAIR1
Genes (21): AQP9 CD86 CHST11 COXFA4L3 DOCK4 E2F8 ELF4 EMILIN1 G0S2 GPSM2 HOXB7 IBSP IL1RN ITGA4 LCP2 LMNB1 MECOM NTNG1 PLK2 PLK4 SNX10

Column: ao4c00373_si_001.pdf-14-KIAA132_4
Genes (20): ABI3BP ADGRG1 CLIC6 CMTM4 CNTN4 CPQ DMKN DUOXA2 FAM3B GJB6 INPP5J ITIH5 LNX1 MAGI2 NFIA PLCB4 SAMD13 SLITRK5 SYNE2 TSPAN12

Column: ao4c00373_si_001.pdf-14-CREB3L2
Genes (17): ARG2 ATOSA ATP1A1 C6orf132 EPM2AIP1 FBXO3 HDHD3 IFT88 IQCH KMT5B MAP9 PDE5A PNKD RAPGEF3 SELENOM TBC1D4 WFS1

Column: ao4c00373_si_001.pdf-14-SFN
Genes (20): ADAM19 CCNB1 CDCA2 COL5A3 FCGR2B FEN1 ICAM1 IFI27 JPT1 KCNJ2 KDELR3 OSMR PFKFB3 PTGFR PYGL RAC2 RAD51 RAI14 ROR1 ZWINT

Column: ao4c00373_si_001.pdf-15-FGF14-_AS2
Genes (16): AGR3 ATP1B1 CHRDL1 CLTRN GATM GLCCI1 LRP8 MAL NCAM1 NELL2 OCA2 PBX1 PRAG1 PRSS8 SALL2 TCEA3

Column: ao4c00373_si_001.pdf-15-FLRT1
Genes (22): ABHD12 ARMCX2 AUH BCL2L11 C1orf210 CHST1 CLIC5 ELAC1 FRMD3 HDHD2 ITSN2 LEKR1 MCCC2 OVOL2 PGRMC2 RHOU SLC22A17 SOSTDC1 THNSL2 TMEM132B UBL3 ZNF571

Column: ao4c00373_si_001.pdf-15-HAVCR2
Genes (22): ARSJ AURKB C18orf54 CALHM6 CDC45 CKAP2L COL1A2 CSF1R CXCL3 EDNRA GLIPR1 GPR34 ITGB2 MAP4K4 MCEMP1 MCM4 MNDA PLP2 PMEPA1 TFAP2A TFEC UPP1

Column: ao4c00373_si_001.pdf-16-ZMYND1_2
Genes (17): ANXA9 BMP7 CCL28 DDX25 EGR2 GNA14 ILDR1 IP6K3 LIFR NEB PDGFRL PFKFB2 PPFIBP2 SH3YL1 TPPP WASF3 ZFP3

Column: ao4c00373_si_001.pdf-16-S100A1
Genes (21): ARHGAP24 AXIN2 C8orf48 CFAP96 DCDC2 EPS8L2 ESR1 FBXL2 GALNT17 GRIP1 GSE1 IDNK PEX11A PTPN21 RAB39B SLC43A3 SOX5 SOX9 SVIP TXNIP ZNF704

Column: ao4c00373_si_001.pdf-16-TTLL7
Genes (12): ABCC5 ASF1B DSN1 ERO1A IL7R NOG PLAT SKP2 SMC4 TAF1D VOPP1 WDR4

Column: ao4c00373_si_001.pdf-16-DDIT4
Genes (19): ADGRE2 CASP1 CDH2 CENPN COL1A1 CTPS1 DDIAS FAR2 FOSL1 HCAR3 HCK HOXB3 POLE2 RNASE6 SGO2 TK1 TNNT1 TOX2 WT1

Column: ao4c00373_si_001.pdf-17-GFRA2
Genes (17): ATOH8 CALCA COL14A1 EML6 EPHA3 FLRT3 FMOD HIRA HKDC1 ITM2A LMOD1 LONRF2 PLLP PRKCZ PTPRN2 SESN3 SMIM5

Column: ao4c00373_si_001.pdf-17-IFT140
Genes (22): BHLHE41 CAPN6 CD200 CEP126 CFH CHCHD10 CTNNAL1 DHRS3 DYNLL2 EFHC2 ENTREP2 ERBB3 LGR6 PDK4 RAPH1 RBPMS SMIM14 STARD13 STRBP TCF7L1 TCTA TMEM37

Column: ao4c00373_si_001.pdf-17-LRP12
Genes (19): AMPH CALU CDCP1 CDR2L CENPL DKK3 FHOD3 H2AX IL18 LACC1 MILR1 NHSL1 PILRA PKM PLOD1 RPP40 RSU1 SKAP2 SP140L

Column: ao4c00373_si_001.pdf-17-LY96
Genes (23): AREG CDC7 CDCA3 COL3A1 DOCK10 DSE EVI2A F2RL2 FPR1 HJURP IGSF6 MCM10 MND1 MS4A6A MS4A7 NCAPH NPTX2 PRR16 S1PR3 SACS SHOX2 SLC7A5 TLR1

Column: ao4c00373_si_001.pdf-18-COLCA2
Genes (18): AHCYL2 CPE CRYGN EPHB1 EYA2 HSD17B8 IQCK LRIG3 LTF LY75 MRO MYO5B NAP1L5 NPR3 NPY1R PPM1L RGS8 WFDC2

Column: ao4c00373_si_001.pdf-18-RBKS
Genes (22): ASXL3 BTC CEP68 DCAF17 GRIN2C HOOK2 LHPP MTCH1 PAPOLG PKNOX1 PLS1 RCBTB1 SPATA13 TNNI3K TRAM1L1 VSTM4 WWC1 ZNF280B ZNF540 ZNF614 ZNF667 ZNF708

Column: ao4c00373_si_001.pdf-18-FCGR2C
Genes (20): C5AR1 CASP4 CD300A CDCA5 CDKN2B COL13A1 CYBB HELLS ITGAM KPNA2 MICAL2 MICB ORC6 PI15 PKIB SPOCK1 TLR8 TPM2 TUBB2A TUSC3

Column: ao4c00373_si_001.pdf-19-NAP1L3
Genes (18): ACOX2 ADGRV1 ANO5 C1orf115 CELSR2 CRYBG3 DOCK3 DPT EPHA4 GKAP1 GNAL GPRC5C KLHDC1 NBEA PPP1R9A SCN4B SYBU TDRP

Column: ao4c00373_si_001.pdf-19-EPS8L1
Genes (20): ADGRG2 AMIGO1 ARSD C1QTNF7 CCDC191 CFAP126 FBXO21 GFRA1 HEBP1 KLRG2 LIPT1 LMO7 NEK11 NIPAL3 NUDT3 PANK1 SATB1 SCNN1B SEC11C ZFP62

Column: ao4c00373_si_001.pdf-19-CXCR4
Genes (21): CCL8 CD14 CDC6 CDKN2A COL7A1 CORO1C CXCL10 FRMD6 GPR84 MLLT11 MRC1 MTFR2 NID1 OIP5 PCOLCE RND3 STIL TIMP1 TYROBP UBE2T ULBP2

Column: ao4c00373_si_001.pdf-20-BBS1
Genes (21): ADCY9 ANK2 ATF3 CUX2 CYBRD1 ECHDC2 FAM13A FBLN5 IFT70A KLHDC9 LYRM9 MAN1C1 MDH1B PATJ RAI2 RBMS3 SCNN1A SCNN1G STON2 ZBTB7C ZDHHC2

Column: ao4c00373_si_001.pdf-20-ZNF610
Genes (20): AOX1 BDH2 CAV2 CHN2 EBF3 FOXO6 HSPA12A ICA1L MAGI1 NMB NOL4 PALM3 PCGF5 PIK3CB PLCE1 PTPN3 RCBTB2 RILPL1 XPA ZBTB2

Column: ao4c00373_si_001.pdf-20-TBXAS_1
Genes (13): AK5 AP1S2 AP2S1 BATF3 CKAP2 CLIP2 DSEL IKBIP IL6 P2RX7 SPRY4 STK10 ZFHX4

Column: ao4c00373_si_001.pdf-20-FBN2
Genes (20): ANTXR2 CLEC5A CNIH3 COL10A1 COL6A2 DEPDC7 DTL FCGR3B GAS2L3 HSPA6 KIF11 KIF18B LAMB3 MTCL1 NABP1 SATB2 SEMA3C SLC1A3 SPC25 WDHD1

Column: ao4c00373_si_001.pdf-21-KCNQ1
Genes (19): AVPR1A BTG2 CCDC110 CDKL2 CFD DIRAS2 GDF10 GLIS3 GPD1L KBTBD7 MGST1 MTERF2 PHYHD1 RCAN2 RNF144B SCN3A SIAE SMAD6 SYT13

Column: ao4c00373_si_001.pdf-21-WDSUB1
Genes (21): BICDL1 C1orf116 CERT1 EGR3 FBXO7 FKBP2 GARNL3 GNG7 HBB KIAA1217 LSR MORN2 PAPLN PARP8 SLC27A2 SMIM11 ST3GAL1 UNC119B WDR17 ZBTB4 ZNF594

Column: ao4c00373_si_001.pdf-21-C3AR1
Genes (21): ACTN1 BRIP1 CARD16 CCL18 CD109 CDCA7 CDK1 CENPU CLEC4A ECT2 EGFL6 EVA1A FANCI FJX1 KNL1 LOXL1 MKI67 PLTP SLAMF8 SPHK1 VGLL3

Column: ao4c00373_si_001.pdf-22-IQGAP2
Genes (18): CLDN4 CST6 EGR1 FOXO1 FOXP2 GHR ID3 PCLO PROX1 SLAIN1 SLC20A2 SOD3 TBX22 TBX3 TLE2 TM7SF2 TMED4 UNC5C

Column: ao4c00373_si_001.pdf-22-LINC01023
Genes (19): ALKBH7 C6orf89 CRY2 FGF13 KBTBD11 KDM1B KIZ PCMTD1 RAMP3 SCD5 SEMA3D SMDT1 SNX4 SORT1 TJP2 TNS1 TTYH2 UBE2QL1 ZNF334

Column: ao4c00373_si_001.pdf-22-VDR
Genes (13): BIRC3 CDYL2 CHAC2 EGLN3 ENOX1 ESPL1 NME1 OAS2 POC1A PPEF1 RGS18 SPC24 SYT1

Column: ao4c00373_si_001.pdf-22-EZH2
Genes (22): ACOT7 AIM2 ALOX5 BMAL2 BUB1 C1QA CLEC7A COL12A1 COL6A1 CSTA CXCL1 DIAPH3 F13A1 FPR3 HPSE MOCOS PTX3 SCD SIX1 SLC20A1 TGM2 TLR2

Column: ao4c00373_si_001.pdf-23-SDC2
Genes (27): BANK1 BEND5 BMP2 CKB CROT ERP27 FABP4 FBXO16 FZD3 ID2 IRS1 ITPR1 KY LIAT1 LIX1 MAP2 MIB2 MLLT3 OSCP1 PRDM11 RNF170 SGPP2 TMOD1 VSIG2 ZBED3 ZNF415 ZSWIM5

Column: ao4c00373_si_001.pdf-23-KLHL3
Genes (26): ACAD8 CLYBL CXCL12 CYRIA FAM13B FTCDNL1 FUCA1 GCAT HSD11B2 KATNAL2 PREPL RBM11 RORC SETBP1 SGCD SH3RF1 SLC25A4 SLC41A1 SMCO4 SPACA9 SPATA20 STK33 USP30 VEGFA ZBTB26 ZBTB42

Column: ao4c00373_si_001.pdf-23-MGC24_103
Genes (21): CD276 CHN1 CTSA DBF4 DZIP1 EOGT FLNA GBP5 GLRX IL4I1 LAMP3 LY86 MYC NNMT NUDT1 PIK3R5 SCO2 SRM STC2 TRIB2 TTL

Column: ao4c00373_si_001.pdf-23-CENPE
Genes (24): BCL2A1 BIRC5 C1QB CCNA2 CCNB2 CENPW COL6A3 CPA3 ELOVL6 ESM1 FCER1G FOXM1 HOXC6 HRH1 KIF2C LGALS1 MFAP2 NOX4 RUNX2 S100A9 SLC16A1 THBS2 TPM4 TREM1

Column: ao4c00373_si_001.pdf-24-CLUL1
Genes (18): ACADSB ADGRF1 AP1M2 CIRBP COX20 CYS1 DMRT3 DRC3 NSUN7 NUPR1 ODAM PXK SKIDA1 SLC15A2 TEF TRIB1 USP51 ZNF658

Column: ao4c00373_si_001.pdf-24-LPHN1
Genes (18): CFAP36 DHRS7 DNAH7 FZD1 IGF1R MANSC1 P4HTM PNPLA4 RABGAP1 RHPN2 SETMAR SLC48A1 SSPN ST6GAL1 STARD10 ZNF33B ZNF585B ZNF879

Column: ao4c00373_si_001.pdf-24-TMEM_154
Genes (13): ASAP1 AVEN DSCC1 GINS4 IFIT2 KCNS3 PTAFR RFC4 SH2B3 SKA3 SMC2 SPDL1 STAC

Column: ao4c00373_si_001.pdf-24-CCNE2
Genes (19): ADAM12 ADM ANPEP ARL4C AURKA C1QC CCR1 CEMIP CKS2 E2F7 GGH GJB2 ITGA2 MSR1 NCF2 POPDC3 S100A8 SAMSN1 TNFSF4

Column: ao4c00373_si_001.pdf-25-GSTM3
Genes (22): ADGRA3 ART4 CIMAP3 CNTN6 COX7A1 EPB41L5 GABRB3 HAS3 KIF9 KLF5 LRRC1 PARD6G PBX4 PBXIP1 PDE10A PEBP1 POR S100A14 SLIT3 SNTB1 THAP9 TOB1

Column: ao4c00373_si_001.pdf-25-RP11-_196G18_23
Genes (20): ARMCX4 BDH1 CAPN7 CARNS1 CHODL CREBRF ERMP1 FAM184A FAM234B FNBP1L FRZB IRAK1BP1 LTBP3 RBBP9 RILPL2 SLC25A45 STMN3 ZNF148 ZNF268 ZNF431

Column: ao4c00373_si_001.pdf-25-ALDH1_L2
Genes (13): CCRL2 CHSY1 FLI1 GZMA HK3 IER5 IL1A LRR1 PSRC1 QSOX1 RIPK2 SPARC TYMP

Column: ao4c00373_si_001.pdf-25-GINS1
Genes (24): C12orf75 CCL13 CCL20 CLMP EDIL3 FCGR2A FN1 FOXD1 HMMR IGF2BP3 INHBA KIF14 KIF15 LTBP1 MAD2L1 MAGEA6 MME MMP13 MTHFD2 RAB27B SNAI2 TGFBI THBS1 VSIG4

Column: ao4c00373_si_001.pdf-26-IL11RA
Genes (18): CAPS DNAAF4 DUOXA1 FHL1 MAGI3 MIOX NUDT12 PTCH1 SEMA6D SH3BGR SPTLC3 TC2N TSPAN8 WNK3 ZNF165 ZNF185 ZNF711 ZNF844

Column: ao4c00373_si_001.pdf-26-MOAP1
Genes (19): ANKS1B BOC C3orf52 FRY HECTD4 IGSF1 IL17D MAOB MEOX2 MRPS6 MSRB2 NATD1 PLA2G12A RFX3 SLC16A5 SLC4A5 TIGD7 VANGL2 ZNF605

Column: ao4c00373_si_001.pdf-26-AP00052_5_9
Genes (23): BUB1B CCN4 CD163 CDC20 CDH11 CENPF CENPK KIF23 KIF4A LOX MS4A4A NCAPG NDC80 NEK2 PLAU PLAUR PRC1 SHCBP1 TDO2 TNC TRIP13 TTK UBE2C

Column: ao4c00373_si_001.pdf-27-TOM1L1
Genes (18): ARL4D CERS4 FAAH GLDC HOMER1 IL33 MTURN PAIP2B PON3 RAB30 RELN SACK1B SLC4A11 SPATA17 STOX2 TCTN1 TMEM267 WDR86

Column: ao4c00373_si_001.pdf-27-SLC25A21-_AS1
Genes (21): ASMTL ATP9A ATP9B CORO6 GRID1 HSD17B4 IGSF10 L3MBTL4 MACROD1 MBNL2 MPPE1 NT5C2 NUDT16 PLA2G7 RASAL1 RERGL SCAND3 SPG11 SYK TCEAL3 ZNF664

Column: ao4c00373_si_001.pdf-27-ANGP_TL4
Genes (17): ADTRP CCNA1 CDCA4 DNM1 EMP3 FOXG1 GPR85 MMP7 NOD2 NT5E PAX6 RAB31 S100B TAP2 TDP1 TLR4 TRAF5

Column: ao4c00373_si_001.pdf-27-ALDH1A_3
Genes (23): BCAT1 CDKN3 CEP55 COL11A1 COL5A1 COL5A2 DEPDC1 DKK1 FAP HMGA2 KIF20A LOXL2 MELK MMP9 NUF2 NUSAP1 PBK PMAIP1 PXDN SACK1D TPX2 TWIST1 VCAN

Column: ao4c00373_si_001.pdf-28-RGS16
Genes (12): CCND2 CFAP91 EXOC6 IMPA2 IVD KDF1 MYLIP POLI RASSF9 SDSL SFTPD SNTA1

Column: ao4c00373_si_001.pdf-28-IMMP2L
Genes (14): ARRDC3 ASAH1 CIPC DHRS11 FOXQ1 LONRF1 NT5C3B PNRC2 SBSPON SGMS2 TMEM106B TTC19 UMAD1 ZNF124

Column: ao4c00373_si_001.pdf-28-UHRF1
Genes (15): ANLN ASPM CTHRC1 CXCL5 CXCL8 DLGAP5 MMP1 MMP12 POSTN RRM2 SPP1 SRPX2 TFPI2 TNFAIP6 TOP2A
